Paper: PMC7240107
Source: Rummagene, which extracts columns of genes from supplementary tables. Genes are given as human symbols even where the study used another organism, and not in the table's order.

Column: Data_Sheet_2.xlsx-Supplementary_Table_3-Unnamed_1
Caption: written informed consent. The clinical characteristics of the 101 CD patients are shown in **Supplementary Table S1**  Click here for additional data file
Genes (75): ACSF3 AFAP1 AK5 AKR1E2 ASB1 BARD1 CCDC125 CCHCR1 CCL5 CCZ1 CD300C CDK10 CEACAM21 CEACAM3 CHD1L CHI3L2 COG4 CWF19L2 CYP2D7 DDX1 DECR2 DHFR DIP2A DRC9 DZIP3 EFCAB12 FANCA FLCN FTCDNL1 GRM2 GUF1 HLA-A HLA-C JRK LINGO2 LINS1 LNPK LRRC37A2 MAN1B1 MED22 MICB MRPL10 MTHFS NBPF3 NPIPA5 NSG1 NUDT19 PCP2 PHACTR4 POLR1A POLR1F PRMT2 PRR4 RAB29 RFWD3 RNF185 RPA2 RRP7A SERINC2 SFI1 SNX19 STYXL1 SURF6 TAGLN TAP2 TCF19 TMOD3 TOM1L2 TTC4 TUBB2A TYW1B WASHC2C ZFAND2A ZNF718 ZNF749

Column: Data_Sheet_2.xlsx-Supplementary_Table_4-Unnamed_2
Caption: written informed consent. The clinical characteristics of the 101 CD patients are shown in **Supplementary Table S1**  Click here for additional data file
Genes (8): ANXA6 CSF1R GPR35 NDST1 PLTP PPDPF RNASET2 TNFSF15

Column: Data_Sheet_2.xlsx-Supplementary_Table_5-Unnamed_2
Caption: written informed consent. The clinical characteristics of the 101 CD patients are shown in **Supplementary Table S1**  Click here for additional data file
Genes (6): ERLIN1 GPR35 PFKFB4 SNX21 TNFSF15 WFDC2

Column: Data_Sheet_2.xlsx-Supplementary_Table_6-Unnamed_2
Caption: written informed consent. The clinical characteristics of the 101 CD patients are shown in **Supplementary Table S1**  Click here for additional data file
Genes (42): AFDN AMT ARL4D BECN1 BOK CEP192 CEP43 CTSA DAG1 DHX58 HEMK1 HYAL3 ITGB2 JUP KBTBD7 MAPKAPK3 MIER1 MLH3 MPC1 NAGLU NCKIPSD NT5C3B OPRL1 P4HTM PFKL PI4KA PLTP RAB6A RASSF1 RBM6 RNMT RPL27 RPS6KA2 SYS1 TMEM156 TNFSF15 TNFSF8 TUBB6 UBE2L3 WFDC3 WHRN XPNPEP1
